Gene lists read by software from the paper's tables and supplementary files (Rummagene). Names were converted to human gene symbols, whatever the organism studied; row order is not kept.

Genes (14): ABCC8, AKT1, CTSB, ERN1, GK, IDE, INPPL1, IRS1, NSF, PDE3B, PTEN, PTPN1, SIRT1, UBE2D1
Column: v1.xml-Table_1-SNO-Protein

Paper: PMC8889587
